Source: Rummagene, which extracts columns of genes from supplementary tables. Genes are given as human symbols even where the study used another organism, and not in the table's order.

Genes (469): A4GALT, ABCA1, ABCA8, ABCG1, ACOXL, ACVR2A, ADAMTS4, ADARB1, ADCY5, ADGRG1, ADH1B, ADRB1, AFF1, AFF3, AGBL3, AHNAK, AHR, AKAP6, AKNA, AKT1, ALPK2, AMPD3, ANGPTL4, ANKRD28, AOC1, AP1G1, APOB, APOC1, APOC4, APOD, APOE, APOL6, ARG1, ARID1A, ARL15, ATF1, ATOSA, ATP5MC1, ATXN1, AUH, AZIN1, BAHD1, BANP, BCL2L11, BCL3, BDNF, BMP7, BMPR1A, BNC2, BRD3, BTNL2, BTNL3, CAND1, CCND3, CCSER1, CD300LG, CDC25A, CDC42SE2, CDCA2, CELSR2, CENPE, CENPP, CEP57L1, CEP68, CERS2, CETP, CFAP161, CHLSN, CIBAR2, CITED2, CMIP, CNIH4, CNOT1, CNPY3, CNTN2, COBLL1, COG5, COL18A1, COLEC11, COPB1, CORO1B, COX7A2L, CPD, CPNE4, CPS1, CPT1A, CREB3L1, CRTAC1, CSTPP1, CTBP2, CUL4A, CUX1, CYP26A1, CYTH1, DAB2, DAGLB, DAPK2, DCST2, DENND4C, DGKG, DGKQ, DHX15, DHX37, DMC1, DMGDH, DMRT2, DOCK6, DOCK7, DR1, DYM, EBF1, EEPD1, EIF2B5, EIF4E, EIF4E3, ELL, EMSY, EPB42, ERLIN1, ETV5, FADS2, FAM117B, FAM13A, FAM76B, FANCL, FBLN7, FCGR2B, FFAR4, FLT3, FMC1-LUC7L2, FNDC3A, FOLH1, FOXN2, FOXN3, FPR3, FRK, FSD2, FST, FTO, FUS, FZD9, G3BP2, GADD45G, GALNT2, GAREM1, GIMAP6, GJA1, GLUL, GNAO1, GNAS, GNG7, GPAM, GPIHBP1, GPR149, GRIA1, GSTM2, GSTM5, GTF2A1, GTF2I, H2BC21, HCAR1, HDAC5, HDLBP, HES4, HFE, HIVEP2, HK1, HLA-B, HLA-DQB1, HLA-DRB5, HLA-G, HLF, HM13, HNF4A, HNRNPUL1, HPD, HSD17B12, HSPA4, IFIH1, IKZF1, ILRUN, INHBC, INSR, INTS10, IP6K3, IQCF1, IQGAP2, IRF2BP1, IRF2BP2, IRF8, IRS1, ITGA10, JMJD1C, KAT5, KBTBD6, KCNB2, KCNJ2, KCNK10, KCNK5, KIF27, KIRREL3, KIT, KLF13, KLF14, KMT2A, LAMC1, LBH, LCORL, LEKR1, LEPR, LILRA3, LIN54, LINGO2, LIPC, LIPG, LONRF1, LPA, LPAR5, LPL, LRRC55, MAFA, MAP2K7, MAP3K5, MAPK8IP1, MAPT, MBOAT1, MC4R, MCUB, MEIS1, MEOX2, METTL21A, MGRN1, MIDEAS, MLF2, MLXIPL, MOGAT2, MORC1, MPPED2, MSL2, MSRA, MT1A, MT4, MTARC1, MXD4, MYBPC3, MYL3, MYO1H, MYO5B, MYOZ2, NAE1, NANS, NAV1, NCOA2, NCOA3, NCOA5, NCOR2, NDN, NDUFAF6, NFE2L2, NFIA, NFIB, NFIC, NID2, NISCH, NPC1, NR1I2, NRIP1, NRP1, NUCKS1, NUDT12, NUFIP1, NUP93, NWD2, NYAP2, OPRL1, OPRM1, OR13D1, OR4A5, OR4C12, OR4C13, OR4C5, OR8U1, OR9G4, PABPC4, PACRG, PALM2AKAP2, PARD3, PAX1, PDE3A, PDE4D, PDGFC, PDGFD, PDP2, PDXDC1, PEMT, PEPD, PER1, PGS1, PIAS4, PID1, PIK3R1, PJA2, PLA2G12B, PLA2G6, PLAUR, PLLP, PLTP, PMAIP1, PNP, PNPLA2, PNPLA3, POC5, POLR2D, PON1, POU3F2, PPARG, PPARGC1B, PPP2R1B, PPP2R5A, PRKAG3, PRR12, PRRC2C, PSKH1, PSMA1, PSMD8, PTPN11, PTPRR, PTPRU, PTTG1IP, R3HDM1, RAB25, RAB5B, RABEP2, RAD51B, RAF1, RALY, RANBP17, RAPGEF4, RAPGEFL1, RBM6, RBMS1, REPS1, REV3L, RFLNA, RGS17, RIT2, RNF115, RNF145, RNF214, RPA2, RPS6KL1, RRBP1, RREB1, RSPO3, SCARB1, SCGN, SDC1, SEC14L6, SEC23IP, SEC61B, SEMA7A, SGCZ, SH2B3, SH3YL1, SIK3, SKAP1, SLC12A2, SLC16A9, SLC18A1, SLC25A29, SLC30A10, SLC39A8, SLC67A1, SMAD1, SMAD3, SMC2, SMIM20, SNTB1, SNX10, SNX13, SNX24, SOX7, SP7, SPC24, SPG11, SPIC, SPINK8, SRRM1, SSH3, SSPN, ST3GAL4, STARD3, STARD3NL, STON1-GTF2A1L, SULF2, SURF6, SYT10, TAFA5, TANGO6, TAOK2, TBC1D13, TCEA3, TCF15, TCP11, TERT, TET2, TEX35, TF, TGOLN2, THOC5, TMEM106B, TMEM120B, TMEM151A, TMEM163, TMPRSS11E, TMTC2, TNFAIP8, TNFSF12, TNFSF13B, TP53BP1, TPM1, TPRA1, TRAF3, TRANK1, TRIB1, TRIM31, TRIM48, TRIM5, TRPC4AP, TRPS1, TSC22D2, TTC39B, TUBG1, TYRO3, U2AF2, UBASH3B, UBE2K, UBE2L3, UBXN7, UGT2B15, UNC5D, VCAN, VEGFA, VEGFB, VGLL3, VIM, VMA12, VPS11, VPS13C, VPS53, WIPI1, WNT9A, YTHDF3, ZBTB20, ZC3H12C, ZC3H4, ZFP36L1, ZFP64, ZFP91, ZFPM2, ZIM2, ZMIZ1, ZNF165, ZNF311, ZNF322, ZNF608, ZNF648, ZNF664, ZPR1
Column: pmed.1003062.s008.xlsx-S5_Table-Unnamed_3
Caption: GWAS results for HDL cholesterol.Beta, regression coefficient; BP, base position; CHR, chromosome; EAF, effect allele frequency; Gene, nearest gene; GWAS, genome-wide association study; HDL, high-density lipoprotein INFO, imputation score; Novel signal?, association with P < 5 × 10−8 not previously detected by the Global Lipids Genetics Consortium [40] based on <1 mb and r2 < 0.001; P, P-value; SE, standard error of regression coefficient; SNP, single nucleotide polymorphism.(XLSX)  Click here for additional data file

Genes (195): ABCA1, ABCA10, ABCA6, ABCB11, ABCB4, ABCG8, ABHD15, ACMSD, ADAM20, ADH1B, ADRB1, AKNAD1, AMIGO1, ANK1, APOB, APOH, ARHGEF19, ARID1A, ARSG, ASAP3, ASGR1, ATP6V1G2, ATXN2, B4GALNT3, BAIAP2L1, BANF2, BRCA2, C10orf88, CACNB2, CASZ1, CEACAM16, CELSR2, CETP, CHLSN, CLPTM1, CMTM6, COL4A2, COLEC11, CSNK1G3, CYP26A1, CYP4F12, CYP7A1, DARS1, DMTN, DNAH11, DNAJC13, DOCK6, DOCK7, EEPD1, EHBP1, EPO, ERGIC3, EVI5, FADS2, FAM117B, FAM227B, FGF5, FN1, FRK, FTO, FUT2, GAS6, GCKR, GNMT, GPAM, GPCPD1, GSTM2, GUCY1A1, HBS1L, HFE, HGFAC, HK1, HLA-B, HLA-DQB1, HLA-G, HMGCR, HMGN1, HNF1A, HNF4A, HOXB7, HYDIN, IGF2R, ILRUN, INSIG2, IRF2BP2, ITGA1, ITPR2, KCNK3, KIF13B, L3MBTL3, LDLR, LIMA1, LIMS1, LIPC, LIPG, LITAF, LMAN1L, LPA, MACO1, MAFB, MARK4, MARVELD3, MCHR2, MITF, MTARC1, MUC3A, MYLIP, NAT2, NECTIN2, NF1, NFE2L3, NOVA2, NPC1L1, NPEPPS, NR1I2, NYNRIN, PAQR9, PARP9, PCMTD2, PCSK5, PCSK9, PDE4C, PDGFD, PDHB, PGS1, PKN3, PLCG1, PLEC, PLPP3, PLTP, PMFBP1, PMPCA, PPARG, PPP6R2, PTK2, PTPRC, RAB21, RAC1, RAI14, RBX1, REEP3, RELA, ROCK2, RPH3A, RSPO3, S1PR5, SCARB1, SDC1, SERPINA6, SERTAD2, SGMS1, SGPP1, SLC22A1, SLC2A4RG, SLC39A8, SMARCA4, SNX5, SORCS2, SOX17, SP4, SPTLC3, SPTY2D1, ST3GAL4, STAG1, SUGP1, SURF6, TARS2, TCF12, TDRD15, THADA, TIMD4, TMPRSS11E, TNKS, TOMM20, TP53, TRHR, TRIB1, TRIM26, TRIM5, TRPS1, TXNL4B, UBASH3B, UGT1A8, USP3, VLDLR, VMA12, XRCC1, ZFPM1, ZFYVE1, ZNF165, ZNF180, ZNF329, ZNF366, ZNF486, ZPR1
Column: pmed.1003062.s005.xlsx-S2_Table-Unnamed_3
Caption: 1. Full details of the SNPs associated with the lipid-related traits are provided in **S2**  GWAS results for LDL cholesterol.Beta, regression coefficient; BP, base position; CHR, chromosome; EAF, effect allele frequency; Gene, nearest gene; GWAS, genome-wide association study; INFO, imputation score; LDL, low-density lipoprotein; Novel signal?, association with P < 5 × 10−8 not previously detected by the Global Lipids Genetics Consortium [40] based on <1 mb and r2 < 0.001; P, P-value; SE, standard error of regression coefficient; SNP, single nucleotide polymorphism.(XLSX)  Click here for additional data file

Genes (399): ABCA1, ACACB, ACTB, ADARB1, ADGRV1, ADH4, ADRB1, AFF1, AHNAK, AHR, AKR1C4, ALG10, ALG10B, ALPK2, ANGPTL4, AOC1, APOA4, APOB, APOC1, APOH, APOL6, ARID1A, ARID2, ARID5B, ARL15, ARMC2, ARMH4, ASAP3, ASXL2, ATP5MC1, AXL, B4GALNT4, BABAM2, BANP, BAZ1B, BCL2, BCL2L11, BCL6, BDNF, BEND3, BMAL1, BMF, BMPR2, BNC2, BPTF, BTD, BUD13, CAD, CALN1, CAMK2B, CAND1, CAPN3, CAPZA2, CASZ1, CBFA2T2, CCDC92, CCND2, CCNF, CD248, CD300LG, CDC42SE2, CDCA2, CDKN1A, CENPP, CEP68, CERS6, CETP, CFAP68, CHN2, CIBAR2, CIRSR, CITED2, CMIP, COBLL1, COL4A2, COLEC11, COX19, CPEB2, CPEB4, CPNE6, CPT1A, CREB3L3, CRTAC1, CRY2, CTAGE1, CTCFL, CYP26A1, CYP7A1, CYTL1, DDB2, DGKQ, DIAPH1, DMGDH, DMRT2, DMXL2, DNAJA3, DNM3, DOCK6, DPYD, DR1, DTNB, E2F3, EBF1, EMILIN2, EML3, EPM2AIP1, ERICH2, ETNK1, ETV6, EYA2, EYA4, FADS2, FAF1, FAM13A, FANCL, FAR2, FARP2, FCGRT, FFAR4, FGF21, FGFR1, FGFR2, FIZ1, FLACC1, FLT1, FOSL2, FOXF1, GAB2, GADD45G, GALNT10, GALNT2, GAS6, GATA4, GCK, GGCX, GIMAP4, GOLPH3L, GOT2, GPAM, GPIHBP1, GPR180, GRB14, GRB2, GSTA2, GSTT2, GTF2IRD1, H1-4, H4C15, HAX1, HCAR1, HCN4, HGFAC, HHAT, HLA-B, HLA-DQA1, HLA-DQB1, HLA-DRB5, HLA-G, HMGA1, HMGA2, HMGB1, HNRNPK, HOXC4, HPN, HPS5, HSPA4, IDE, IGF1R, IGF2BP2, INPP5A, INSR, INTS10, IRAG1, IRS1, ITPR1, JAZF1, JMJD1C, KANK2, KAT5, KCNJ2, KCNK3, KDELR3, KDM4B, KIT, KLF12, KLF13, KLF14, KMT2A, L3MBTL3, LCORL, LEKR1, LIPC, LMAN2, LMF1, LPA, LPAR5, LPL, LPP, LYZ, MAF, MAFB, MAPK10, MARCO, MARK4, MC4R, MCC, MCHR2, MCUB, MED27, MEGF9, MEOX2, MFSD2A, MICB, MITF, MON2, MPDZ, MPPED2, MSR1, MSRA, MTARC1, MTMR6, MTTP, MYO9A, NAGLU, NAT2, NETO1, NFE2L3, NFIA, NID2, NISCH, NOL4L, NOLC1, NOTCH1, NPC1, NQO1, NRXN1, NSMCE2, NUDT12, OPRL1, OPTC, OR4A47, OR4C12, OR4C13, OR4X1, P2RX3, PABPC4, PAQR9, PCCB, PCDH15, PCM1, PCNX1, PCSK6, PDE1C, PDE3A, PDE3B, PDGFC, PDIA3, PDXDC1, PEMT, PEPD, PGS1, PHF21A, PID1, PIK3R1, PLA2G12B, PLA2G6, PLCD3, PLCG1, PLG, PLK2, PLTP, PMFBP1, PNKD, POM121, PPARA, PPARG, PPIF, PPP5C, PRAG1, PRDM1, PRELID2, PRKAG3, PRKAR2B, PRLHR, PRSS38, PSMA1, PSMG1, PTPN3, PYY, QKI, QRICH2, R3HDM2, RBBP5, RBMS1, RBPJ, REV3L, RFLNA, RGS17, RHBDL2, RIC8B, RIMS1, RNF144B, RNF168, RNF212B, RORA, RP1L1, RREB1, RSPO3, SCAP, SCARB1, SDC1, SEC61B, SGMS1, SGPP1, SHROOM3, SIDT2, SIK3, SLC16A9, SLC18A1, SLC22A1, SLC25A29, SLC26A2, SLC2A2, SLC30A10, SLC30A8, SLC39A8, SLC7A10, SLCO1B1, SMIM14, SMIM20, SNX10, SNX11, SNX13, SNX17, SPATA20, SPRY1, SSBP3, SSC4D, SSPN, STK24, STON1-GTF2A1L, STRN, STX1A, STX4, SUGP1, SULT2A1, SURF6, TAOK2, TCF15, TDRD15, TENT5C, TEX35, THADA, THOC1, THRB, TIMD4, TIMP4, TM4SF5, TM6SF2, TMPRSS6, TNFAIP8, TNFSF10, TNFSF12, TPM1, TPRA1, TRIB1, TRIM26, TRIM27, TRIM48, TRPS1, TSC22D2, TSHZ2, TTC28, TTC39B, TXNDC11, TXNL4B, UFL1, UGT2B17, USP1, USP3, VCAN, VEGFA, VEGFB, VGLL3, VIM, VMA12, VMP1, VPS13C, VPS53, WDR81, YTHDF3, ZEB2, ZIM2, ZNF184, ZNF280D, ZNF486, ZNF503, ZNF652, ZNF703
Column: pmed.1003062.s006.xlsx-S3_Table-Unnamed_3
Caption: GWAS results for triglycerides.Beta, regression coefficient; BP, base position; CHR, chromosome; EAF, effect allele frequency; Gene, nearest gene; GWAS, genome-wide association study; INFO, imputation score; Novel signal?, association with P < 5 × 10−8 not previously detected by the Global Lipids Genetics Consortium [40] based on <1 mb and r2 < 0.001; P, P-value; SE, standard error of regression coefficient; SNP, single nucleotide polymorphism.(XLSX)  Click here for additional data file

Genes (225): ABCA10, ABCA6, ABCA8, ABCB11, ABCB4, ABCG8, ACMSD, ACVR1C, ADH1B, ADRB1, ADTRP, AMPD2, ANK1, ANKRD17, APOB, APOC1, APOH, ARHGEF19, ARID1A, ASGR1, ATXN2, B4GALNT3, BAIAP2L1, BANF2, BCL3, BNC2, BPTF, BRCA2, BRWD1, C10orf88, C2CD4A, C4orf36, C6orf15, CACNB2, CASZ1, CBLC, CEACAM16, CELSR2, CETP, CITED2, CLPTM1, CMIP, CMTM6, COBLL1, COL4A2, COX16, CRTC3, CSNK1G3, CSTA, CYP26A1, CYP7A1, DARS1, DDX19B, DMTN, DMWD, DNAH10, DNAH11, DNAJC13, DOCK7, EHBP1, ELAPOR1, ERGIC3, EVI5, FADS2, FAM117B, FAM227B, FCGRT, FGF5, FIG4, FN1, FRK, FUT2, GALNT2, GAS6, GCKR, GNMT, GPCPD1, GSTM2, H3-3B, HBS1L, HDLBP, HFE, HGFAC, HK1, HLA-A, HLA-DQA1, HLA-DRA, HLA-G, HLX, HMGCR, HNF1A, HNF4A, HYDIN, IGF2R, IGFL1, IGSF23, ILRUN, INSIG2, IRF2BP2, IST1, ITGA1, KANK2, KCNK17, KCNK3, KIF13B, KLF14, L3MBTL3, LDAH, LDLR, LIMA1, LIMS1, LIPC, LMAN1L, LPA, LPL, MACO1, MAF, MAFB, MCHR2, MICB, MIDEAS, MITF, MLXIPL, MPPED2, MYBPHL, MYLIP, MYOF, NAGS, NAT2, NECTIN2, NF1, NFE2L3, NISCH, NPC1L1, NPEPPS, NUFIP2, NUP93, NYNRIN, PAQR9, PCMTD2, PCSK5, PCSK6, PCSK9, PDE4C, PDGFD, PDHB, PEMT, PGS1, PKN3, PLCG1, PLEC, PLPP3, PLTP, PMPCA, PPARG, PPP6R2, PRAC1, PSD, PSEN1, PSMA5, PSORS1C1, PTK2, PTPRC, PUM2, R3HDM2, RAB10, RAB21, RAPH1, RBM47, RBPJ, RCN1, RPH3A, RSPO3, SCAF4, SCARB1, SCCPDH, SERPINA6, SERTAD2, SGMS1, SIK3, SLC22A1, SLC2A4, SLC2A4RG, SMARCA4, SNX22, SNX5, SORCS2, SOX17, SP1, SP4, SPRY1, SPTY2D1, SRRM3, ST3GAL4, STAG1, STAT3, SUGP1, SURF6, TAGLN, TCF12, TDRD15, TFR2, THADA, TIMD4, TMEM167B, TMPRSS11E, TRAM2, TRIB1, TRIM5, TRPS1, TTC39B, TXNL4B, UGT1A8, VEGFA, VLDLR, VMA12, WDR81, XPNPEP3, XRCC1, ZFP28, ZNF165, ZNF329, ZNF366, ZNF648, ZPR1
Column: pmed.1003062.s007.xlsx-S4_Table-Unnamed_3
Caption: GWAS results for apolipoprotein B.Beta, regression coefficient; BP, base position; CHR, chromosome; EAF, effect allele frequency; Gene, nearest gene; GWAS, genome-wide association study; INFO, imputation score; Novel signal?, association with P < 5 × 10−8 not previously detected by the Global Lipids Genetics Consortium [40] based on <1 mb and r2 < 0.001; P, P-value; SE, standard error of regression coefficient; SNP, single nucleotide polymorphism.(XLSX)  Click here for additional data file

Genes (393): ABCA1, ABCA6, ABCA8, ACOXL, ADAM10, ADAP1, ADAR, ADCY5, ADH1B, ADH4, ADRB1, AFF1, AFF3, AGBL3, AIP, AKNA, AKR1C4, AKT1, AKT3, ALCAM, ALPK2, AMFR, AMPD3, ANGPTL4, ANKRD10, ANKRD28, AOC1, APOA1, APOA5, APOB, APOC1, APOC4, APOE, ARG1, ARID1A, ARL15, ATF1, ATP2A3, AURKB, AZIN1, BANP, BCL3, BDNF, BMP7, BMPR1A, BRD3, BTN3A3, BTNL2, BTNL3, BUD13, CCDC102A, CCDC17, CCND3, CCSER1, CD300LG, CDA, CDC42SE2, CDK2AP1, CEBPA, CELSR2, CENPE, CEP164, CEP57L1, CEP68, CERS2, CETP, CHD9, CITED2, CMIP, CNIH4, CNOT1, CNOT12, CNPY3, COBLL1, COG5, COL18A1, COL7A1, COLEC11, CPS1, CPT1A, CREB3L1, CREB3L3, CRTAC1, CTBP2, CUL4A, CYP26C1, CYP2W1, DAB2, DEF6, DENR, DGKG, DGKQ, DHRS9, DHX15, DLC1, DNAH10, DOCK6, DOCK7, DR1, DYM, EBF1, EDEM2, EEPD1, EIF4E3, ELL, EPB42, ERCC5, ERLIN1, FADS2, FAM114A2, FAM117B, FAM13A, FAM168A, FAM76B, FBRSL1, FCGR2B, FEZ2, FGFR4, FKBP4, FLT3, FNDC3A, FOLH1, FOXA2, FOXK1, FOXP1, FPR3, FRK, FURIN, GADD45G, GALNT2, GCKR, GNAO1, GPAM, GPIHBP1, GPR149, GPR180, GSTA2, GSTM2, GSTM5, GTF2A1, GTPBP1, GUCA2B, H2BC21, HDAC5, HDLBP, HERC1, HFE, HGFAC, HLA-B, HLA-DRB5, HLA-G, HM13, HMBS, HMGA1, HMGB1, HNF4A, HNRNPUL1, IGFBP7, ILRUN, INHBC, IQCF1, IRF2BP1, IRF2BP2, IRS1, ITGA10, ITGAM, JMJD1C, KBTBD6, KCNK5, KIT, KLF14, KMT2A, LAMC1, LBH, LEKR1, LEMD2, LEPR, LILRA3, LIN54, LINGO2, LIPC, LIPG, LONRF1, LPA, LPAR5, LPIN2, LPL, LRRFIP1, MAFA, MAP3K20, MBNL1, MCUB, MEIS1, MEX3C, MGAT1, MIDEAS, MLXIP, MMAB, MOGAT2, MORC1, MSL2, MT1X, MT4, MTARC1, MUC17, MYBPC3, MYL3, MYO5B, NAE1, NANS, NAT2, NCOA2, NCOA3, NCOA4, NDUFAF6, NEIL2, NEMP1, NFE2L3, NFIC, NID2, NLRC5, NNT, NPC1, NPEPPS, NR1I2, NREP, NRP1, NUCKS1, NUP205, NUP93, OR13D1, OR4C12, OR4C13, OR4C5, OR5T2, OVOL1, PABPC4, PACRG, PAPPA2, PARD3, PCSK6, PCSK9, PDE3A, PDGFD, PDP2, PDXDC1, PEMT, PEPD, PERM1, PGS1, PIM3, PJA2, PLA2G6, PLTP, PMAIP1, PMFBP1, PNPLA3, POLR2D, PON2, PPARG, PPARGC1B, PPCDC, PRKAG3, PSKH1, PSME3IP1, PTCD2, PTPN11, PTPRR, PTPRU, PTTG1IP, PUM2, R3HDM1, RAB11FIP4, RAB25, RAC1, RARB, RBM6, RBPJ, RCN3, REPS1, RFLNA, RFX6, RGS17, RIT2, RNF111, RNF115, RNF145, RNF185, RNF214, RORA, RPL34, RRAS2, RRBP1, RSPO3, SCAND3, SCARB1, SDC1, SEC14L6, SELENOI, SEMA7A, SERHL2, SH2B3, SH3YL1, SIGIRR, SLC12A2, SLC18A1, SLC25A47, SLC2A4RG, SLC30A10, SLC39A8, SLC67A1, SMC2, SMG6, SNTB1, SNX13, SOX7, SP7, SPAST, SPC24, SPG11, SPI1, SPMIP7, SPRING1, SRRM1, ST3GAL4, STAB1, STARD3, STON1, STON1-GTF2A1L, SULF2, SULT2A1, SURF6, TANGO6, TAOK2, TCEA3, TCF15, TET2, TEX35, TFPI, TGOLN2, THOC5, TMEM106B, TMEM151A, TMEM38B, TMIGD1, TMPRSS11E, TNFAIP8, TNFRSF13B, TNFSF12, TNFSF13B, TOMM20, TP53BP1, TPM1, TRAF3, TRANK1, TRIB1, TRIM2, TRIM31, TRIM48, TRIM5, TRPS1, TSC22D2, TSHZ2, TTC39B, TUBG1, TYRO3, UBASH3B, UBE2K, UBE2L3, UBXN7, UGT2B15, UNC13D, VEGFA, VEGFB, VIPAS39, VMA12, VPS53, WDR11, WT1, XIRP1, XPO6, YLPM1, ZBTB38, ZC3H12C, ZC3H4, ZCCHC24, ZFP36L1, ZFPM2, ZMIZ1, ZMIZ2, ZNF184, ZNF483, ZNF648
Column: pmed.1003062.s009.xlsx-S6_Table-Unnamed_3
Caption: 1. Full details of the SNPs associated with the lipid-related traits are provided in S2–**S6**  GWAS results for apolipoprotein A-I.Beta, regression coefficient; BP, base position; CHR, chromosome; EAF, effect allele frequency; Gene, nearest gene; GWAS, genome-wide association study; INFO, imputation score; LDL, low-density lipoprotein; Novel signal?, association with P < 5 × 10−8 not previously detected by the Global Lipids Genetics Consortium [40] based on <1 mb and r2 < 0.001; P, P-value; SE, standard error of regression coefficient; SNP, single nucleotide polymorphism.(XLSX)  Click here for additional data file

Paper: PMC7089422
